Source: Rummagene, which extracts columns of genes from supplementary tables. Genes are given as human symbols even where the study used another organism, and not in the table's order.

Genes (5): C2 C6 C4A C3 C5
Column: jne_15_6_066034.nxml--Measurement
Caption: six capacitances for a typical sample (figure 2(a)) by making six measurements of capacitance (C**1**)  Six capacitance measurementsC1C2C3C4C5C6

Paper: PMC6372141
